Paper: PMC13670769
Source: Rummagene, which extracts columns of genes from supplementary tables. Genes are given as human symbols even where the study used another organism, and not in the table's order.

Column: 13578_2026_1623_MOESM1_ESM.docx-0-Gene
Genes (11): GZMB FASLG EOMES TBX21 PRF1 GZMA ROCK2 LDHA HK2 PKM SLC2A1
